Paper: PMC10701331
Source: Rummagene, which extracts columns of genes from supplementary tables. Genes are given as human symbols even where the study used another organism, and not in the table's order.

Column: WJG-29-5683.nxml--Unnamed_0
Caption: known driver genes from databases and the literature and identified known driver genes (Table **3**)  Results of screening for known driver genesARID1ASFPQDNMT3ACADFBXO11LRP1BNEBHOXD13MECOMETV5NSD2NSD1AKAP9KMT2CBRD3FASKIF20BNUP98TNKS1BP1KMT2DNAV3BTG1SRCAPCNOT1TP53PRKACAASXL1CLTCL1MYH9DMDKDM5C
Genes (31): AKAP9, ARID1A, ASXL1, BRD3, BTG1, CAD, CLTCL1, CNOT1, CNOT12, DMD, DNMT3A, ETV5, FAS, FBXO11, HOXD13, KDM5C, KIF20B, KMT2C, KMT2D, LRP1B, MECOM, MYH9, NAV3, NEB, NSD1, NSD2, NUP98, PRKACA, SFPQ, SRCAP, TP53
